Paper: PMC10542806
Gene lists read by software from the paper's tables and supplementary files (Rummagene). Names were converted to human gene symbols, whatever the organism studied; row order is not kept.

Column: 41598_2023_42253_MOESM6_ESM.csv--Unnamed_0
Caption: into four subgroups (subtype 1a, subtype 1b, subtype 1c and subtype 1d) while subtype **2**  Supplementary Table 2
Genes (62): CD163, GJA1, DPP10, STMN2, USH2A, SULF1, PCDHB2, SOX11, GPR160, CD24, BCL11A, DCX, TYRP1, EDNRB, ITGAV, CP, LYN, LYZ, GUCA1B, HLA-DPA1, CLU, EBF3, CD14, TF, TFF1, TPBG, PDC, PCDHB16, DAB2, CFI, ROBO1, WIF1, FRZB, CA2, SRGN, ENPP2, ANKRD6, HLA-DRA, PRAME, ZFPM2, ARR3, HLA-DMA, EGF, SERPINA3, MPP4, SPARCL1, IFIT1, IMPG1, AKR1C3, HS3ST4, PLA2G5, ST6GALNAC5, MAMDC2, RAMP1, PCP4, EPB41L3, ZBTB20, ADRA2A, GUCA1C, GPNMB, INSM2, LIPA
